Paper: PMC13569612
Gene lists read by software from the paper's tables and supplementary files (Rummagene). Names were converted to human gene symbols, whatever the organism studied; row order is not kept.

Column: ALL-81-3286-s001.docx-0-Biomarker
Genes (12): CCL17 CCL18 CCL3 CCL5 CXCL9 IL17A IL4 IL6 MPO PAPPA RNASE2 TSLP

Column: ALL-81-3286-s001.docx-2-Biomarker; ALL-81-3286-s001.docx-3-Biomarker
Genes (13): CCL17 CCL18 CCL3 CCL5 CXCL9 IL17A IL18 IL4 IL6 MPO PAPPA RNASE2 TSLP

Column: ALL-81-3286-s001.docx-4-Unnamed_0; ALL-81-3286-s001.docx-5-Unnamed_0
Genes (21): CCL17 CCL18 CCL20 CCL27 CCL3 CCL5 CXCL10 CXCL11 CXCL9 IL10 IL17A IL18 IL4 IL5 IL6 MPO MUC1 PAPPA RNASE2 SFTPA1 TSLP

Column: ALL-81-3286-s001.docx-9-1
Genes (16): CCL17 CCL18 CCL20 CCL3 CCL5 CXCL10 CXCL11 CXCL9 IL10 IL17A IL18 IL5 IL6 MPO PAPPA RNASE2
